Paper: PMC12165692 (part 2 of 5)
Source: Rummagene, which extracts columns of genes from supplementary tables. Genes are given as human symbols even where the study used another organism, and not in the table's order.

Column: elife-98469-supp1.xlsx-mCRPC_cluster_up_genes-pval_0_05_logFC_1_0_sorted_by-z-Score_Pval_logFC
Genes (547): CCNDBP1 SLC50A1 DUSP23 ANG NR3C1 UGT2B15 PPP1R1B KLF13 SLC7A2 UBA5 TMEM231 SPDEF TWF2 BCAT1 SFTPA2 NDRG2 ABHD1 THSD4 MED20 CCNO SH3BGRL2 C1R CDH26 TMPRSS2 PRR15L LXN MEA1 STAG2 MIPOL1 FBXO27 GABARAP PM20D2 FOS STEAP2 NKX3-1 CPQ NR4A1 FAM107A KCNK3 CIAO2A ANXA5 TP53INP1 IFI35 HSD3B7 MUC3A PEX39 IMMP2L NAP1L2 RBPMS CHCHD7 STC2 DECR2 STON1 GNG11 AZGP1 VSTM2L H2AC18 H2AC25 NR2F2 BICD1 CPM PDGFRL TMEM106C ANXA6 NDUFA1 HSPA1A SPATA13 PTP4A1 UGT2B17 BLVRA FBXO25 GLUL SYCE1L H2AC6 MRPL24 TNNT1 HSPA1B GTF2H2 SLC26A2 GSTA4 DNAJB14 IDH1 MAPKAPK3 SLC25A18 DHRS7 GABARAPL2 LAMP3 ERBB3 CSTA TSC22D3 UGT2B4 GP2 FMOD MPP7 CA11 BTC PMVK TEKT4 LMF1 PPA2 SAV1 UBE2L6 TMC5 INTS12 CMPK1 KIZ CRISPLD1 SS18L2 TRAPPC6A H2AJ CD44 UGT2A3 GGACT GSTO1 OR51E2 ZFP36 ACSM3 ERICH5 STEAP1 SRARP CST3 RAB4A SLC35B2 IFT57 CTSB SLC23A1 NEFH CIB4 TMEM220 SERINC5 S100A10 RNASE4 BICDL2 VPS35 HEBP1 PDZK1IP1 LDOC1 EPS8 ABTB1 DNAJA2 STEAP1B MRPS10 ANXA9 SLC37A1 STON1-GTF2A1L NSUN7 ING1 LPXN ADH5 FGF13 TDRP SAT2 FAM162A DIDO1 SOAT1 EPHX2 MAP1LC3A SAP18 SDC2 CELF2 PCK2 CUL7 SERP1 ABRAXAS1 NSMCE2 B2M PRSS8 SH3BGRL PPP1R2B PHLDA2 MON1B ALOX15 CWH43 TGFB2 MXI1 RPL10 RTN2 SH3YL1 EGR1 CHMP2A CHRFAM7A TPD52L1 PRSS27 GALK2 ETHE1 MGMT TM9SF2 CD9 SMIM14 MAP1LC3B BAG2 DUSP22 ABHD12 NMNAT3 PTPN14 SDHC CNFN CRTAP SP100 COXFA4L3 SPTSSB IL1R1 GPRC5B TMEM256 MAN2B2 ALDH9A1 CDC42EP1 BMP7 H1-0 SAT1 RAB6C TMPRSS11E TTYH1 PRDX6 BCL9 RAB2A RPS6KC1 GPC4 RIDA KLHL8 PSME1 SULT1C4 ZNF106 AMY2B TMEM63B NUDT7 HELQ CYRIA ANXA3 BDH2 RGS10 FKBP11 ATOX1 NDUFA2 LGALS3 FSIP1 GPR160 CLDN3 CCND2 SLC2A10 F8 SPECC1 TOMM6 C12orf57 THBS1 SLC25A37 LY6G5C SIL1 BLOC1S6 KLK2 C6orf132 PKIB ARSD DNASE2 BTN3A2 TSTD1 KLHDC9 NUDT17 ISX EMB RNASEK ALDH1A3 ECI2 RNF41 DNAJC3 CKMT1B RNF130 SCGB1D2 BCKDHB ERGIC1 ASNS GOLPH3L RNF144B PPM1K REEP5 DNPH1 TBCC RFX3 PPM1M MZB1 SCNN1B MSMB ANXA8 FTCDNL1 NMRAL1 TMEM79 EPB41L4A CCT6B NFYA VAMP8 BEX3 ABAT ARHGEF35 OAS2 KLK3 PYCARD MAP3K20 BACE2 FABP5 CYSTM1 TPP1 NDUFB10 SEC14L1 HERC6 VPS72 RHPN2 HSPB1 SHISA9 NIPAL2 H2AC19 CD55 DUSP1 SORD CHADL SMIM22 DNAJC22 RAB29 NAT10 TCEAL8 EIF4EBP3 MVP BCAS1 MPPED2 SLC44A4 RDH11 HLA-C NUPR1 MAP1LC3B2 PRAC1 RNF187 SH2D1A FXYD3 DTNB TMC4 CLUL1 QPCT HSPB6 LTBR CPPED1 HSD17B4 NDUFV2 FICD PFDN1 MITF MID1IP1 ZMYM5 KLK4 IRF6 NSMCE1 ELP5 SPATS2L COL9A3 DNAH8 OBSCN MB PRMT3 CARHSP1 DMAC1 LRRC31 CNGA1 BORCS6 IL6R TRIM21 FAM50B RGS2 RCN1 CCDC74B BNIPL KRT18 LDHD BHLHE41 EPDR1 CD177 TAC1 CREB3L4 ECH1 HLA-E PLA2G2A LDHB ODR4 HNMT NDFIP1 ADPRM DECR1 FUNDC2 ATP2C1 RGS13 PIGP GSTCD THUMPD2 CHRNA7 NCALD HEBP2 SUCLG2 TBL3 SERPINB6 STIM1 ICAM3 SLITRK4 JUNB TNFAIP8 FMNL2 LDLRAD4 YIPF3 RGS1 IL5RA SNRPN PIP4P2 APOL6 OARD1 PYROXD1 RUSC1 KAZALD1 GYG2 MRPL2 PBDC1 MSN LYRM1 ASAH1 MRPL14 CEACAM1 PRSS16 SFTPA1 TCEAL4 GNPDA1 KRTCAP3 CLYBL RPL7L1 MRPL23 SLC3A2 UPK3A DYRK4 MTUS1 TOMM20 ABTB2 CACNB3 DUSP16 FAM234B HERPUD1 TMEM178A TRPM4 CKMT1A POLD4 UPK1A RPL22L1 PLAGL1 TSPAN12 GPNMB TMED3 S100A11 RASD1 RAB25 NAXD SLC29A1 ETV1 USP53 B3GNT6 NR3C2 HS6ST3 CNPY3 TCIM SLC67A1 NICOL1 PTPRM TAGLN2 SLC5A1 GABARAPL1 TRIM34 PRR16 PCMTD1 LAMP2 LITAF UGT2B28 SQSTM1 PPDPF FAHD1 ZDHHC24 RAPGEF4 SEMA4A SCGB2A1 IMP3 PROS1 JAK3 ADM KIAA0040 STAT6 LMNA SWAP70 RGS14 HSD17B6 RNF135 SNURF NEU1 GRHL2 GLRX2 ARMCX2 PDLIM3 TCEAL9 ATF3 SMIM29 ATP6V1H H1-2 RCAN3 ATF4 HOXB13 DDX59 SLCO1B3 UGT2B11 FAM174A DNALI1 ALDH3A2 ZNF706 HSP90AB1 SQOR HMGN5 GOLM1 FBXO8 TP53 EIF1 CALD1 GLMP HS1BP3 GNMT STARD3NL MEAF6 TM7SF2 HCFC1R1 H2BC12 TRABD2A CHMP4A MATN2 HPN RAB20 ATP5PD ADI1 LACTB2 LRG1 LDLRAD1 CFL2 MAT2B NUDT8 IGSF5 CAT HDAC5 SLC7A8 TRAPPC2L SLC30A4

Column: elife-98469-supp1.xlsx-mCRPC_cluster_up_genes-Unnamed_3
Genes (2255): RNFT1 ABCD3 MBD4 LUZP2 PEBP1 UNC119 MDM2 BRAT1 IPO9 TMEM160 TROAP LRRN3 SLC25A16 STXBP3 DAP3 KPNA1 UFD1 PRPSAP1 BUD23 MTHFD1 GUCY1B1 RPS15 FAM162A ARPIN-AP3S2 NELFCD RSRC1 POLD1 CYB561 ZNF765 POLR2B POLR2J MMS19 SDF4 HAT1 RAF1 ZNF749 TFAP2C IVD CLTA KBTBD4 LOC102724594 ZWILCH HMGB1 QTRT1 SLC71A1 ATG12 COCH GPX4 NGRN MZT2B CFAP68 FANCD2 NDUFB2 SCARB1 GNA12 UQCC3 C11orf24 IFT140 SLC31A2 DCAF11 LOC102724023 MRPL35 TEAD4 C1orf159 NOSIP UNKL DNMT1 AIMP2 PINK1 SELENOW NEK6 HDLBP NAXE MRPL4 MIF SEC23B CT45A7 RPL17 NUP35 IFT25 RIOK3 IGF1R EIF2B1 BDH1 H3C10 PMM1 TRAPPC3 COX4I1 NADK NUPR1 HMCES PXMP2 DNMT3A POC1A PSMB5 DPM2 SGPL1 PMCH FKBP4 HYLS1 CRYBB2 COA7 MACIR EMD NDUFA8 POLD2 CDCA3 SGTA SDHAF3 ELMO2 FAM174C CLPTM1 FKBP9 NOP10 DCTN3 ARFIP1 CIART PIERCE1 SDHA ZNF385A ZNF227 BUB1 RDH13 DDX39A KIF11 ALDH1B1 PSMD5 KIF21A HIBCH SLC35F2 VDAC3 PYCR1 CCM2 C9orf152 ZFAND5 FN3KRP FAM220A H2AC8 TTYH3 H1-2 BIN1 CCT5 CDR2L LIG1 GNAI3 SUN1 FIP1L1 NDUFS3 PLK1 USP8 MED10 PYCR3 TCEA3 NAA10 RBMS3 EMC10 WRAP73 VAT1 TCF3 GSPT1 NDUFA5 SNRPD3 SLC25A13 RSL24D1 TSC22D1 PARP1 SDHAF2 PHGDH SUPT6H GOLGA1 CEBPZOS CHLSN TIMM17A LBH KIAA1191 ETFA ID3 PKMYT1 NRDC CRAT GCFC2 DNAJC2 CHSY1 NUBP1 SPHK2 ABHD11 PSMD9 ATP5MF SELENOH LRR1 H4C14 ATP1A1 ROMO1 MTIF2 FOXK2 GUCD1 POLR3K MPHOSPH10 LYPLA2 P4HB RRM1 ANK3 UCHL1 PPP2R1A RAB3B APLP2 RABEPK BRD3OS SF3B1 NFIA KAT7 COQ5 GNG10 RPL26 CCZ1 ZBTB17 SMARCA4 AFG3L2 PPP2CA FAIM NABP2 NOB1 HOXB13 EXOSC6 POLE4 RAB12 DCTN5 CXADR SKIL USP1 PTPA MAD2L2 FASTKD4 SRSF3 NCAPD3 RPS25 SGO1 TIMM10 GPI CLU HOXD4 RPL18 ATG4B JOSD2 ZNF714 SLC7A8 ATP6V1F MPHOSPH6 IPO11 SPTAN1 STIP1 CYB561A3 RAB8A DSP SVIP TPGS2 SEC62 HNRNPA3 LRBA NFU1 TPX2 ZNF880 ENAH MED25 DPCD PSMA2 CDK5RAP2 GALE AACS GOLGB1 DPF2 CERS2 PGD RP9 OSBPL1A SHROOM3 HNRNPU NUP155 ZNF662 SUMO1 HACD3 ELOB NAMPT PFDN2 RHOT2 IQCB1 CHMP6 CHP1 RFX6 TARS1 EXOSC10 ERVK3-1 PSMD12 GDE1 EIF5A PPP1R37 NDUFAB1 SPATS2 PPP1CC GAPVD1 EIF4H FLNB SELENOT COPS6 SLC25A1 PEX13 RPS5 IQCE LOX PCF11 TP53I11 EIF5B DBI IGFBP3 CDH1 MDH1 COPS2 ZWINT SSRP1 HSPD1 NDUFB4 GLE1 MCM4 MIIP CHCHD3 R3HDM1 SELENBP1 UHRF1 PPP1CA FDPS RRM2 CDCA4 RWDD3 CYB5R3 UQCC4 COQ6 SSBP1 MRPL12 STK35 MRPL33 OGG1 DDX3Y UROS METTL23 TSEN34 RNPEPL1 RTCB DDX20 MRPS7 PRCC NME4 AKAP12 POLR2I ST7 TRIM14 THOC1 MTFMT PSMC5 GET3 GDI2 PAK4 UQCR11 GFM1 TSPAN9 ABCB6 FNBP1 NSUN5 OAT PRKCZ CEP43 PTBP1 H2AC17 TSPAN13 USP5 RPS16 RPA1 SLC41A1 NCAPH GPATCH4 RPS17 BLOC1S3 UBE2L3 PRPF38A PTGR1 SZRD1 HP1BP3 SSNA1 MRPL27 RFC5 IFRD1 CRKL ACY1 ECD EIF3B HSPA8 RPLP0 DEPDC1B FBP1 CFLAR NDUFA11 CRCP NDUFS1 UQCRH COPG1 SRP9 MFN2 EZR TXNDC12 ZNF397 WDR12 DDIT4 PARG NIPA2 CDKN3 NRBP1 TELO2 CALR RNF138 CHCHD5 FAM32A POLR2M FH IRX3 CAPRIN1 PIK3R3 ZC3HAV1 DDX27 NCOA4 ZNF233 ERAL1 EPN3 TMCC3 PPID RPL36A F5 FAM110A PPFIA3 WBP11 ZNF813 MRPL3 NVL NEK4 TREX1 HMGCS1 ATP5F1A ZNF787 THOC3 MAOA RBMX PRPF31 NOP56 PHB2 CALM3 ANP32B AP2S1 EIF4EBP1 ATP5PB ABHD5 IPO4 MRRF SDHAF1 PLK4 DDX5 EPB41 RNF216 MRPS21 DPYSL4 RAI14 IRF3 CYTH3 NUP42 GBF1 RHEB DCUN1D4 POLD3 CDC42SE1 TRIM59 HIGD1A WDR45B RPS27A RPS19 VAPA SFR1 COMMD1 CCDC85C TMEM123 TOPBP1 MGLL ADRM1 SEC13 TLCD1 CMBL PDIA5 H2BC26 YES1 RACK1 SNN KIF4A NDUFAF2 ZNHIT1 ZNF24 ADAM15 AGL ARHGDIA WASHC2C PTRHD1 TMSB15A HMGB3 SRPRB NHERF1 UBR7 ELP2 SNX1 KIF1B PNKD RPSA MELK ENOSF1 NUTF2 MTPAP HMOX2 SRSF1 PRKCD DDX18 MTHFS NPAS2 NUDT1 UBALD2 AP2A1 CT45A9 ID1 SDHD TXN CAPZB ARL4A DEPTOR CFAP157 SEC16A H4C2 LDAF1 CENPW BLOC1S5 SPRING1 NSUN2 RPS24 TMPRSS3 PFKM NDUFA12 EIF3I ECHS1 DCAF7 LEF1 SNRPG ISOC1 EEF1G TIMCC KNTC1 C12orf43 NKX3-1 TFAP2A CDK4 ANKRD40 SLC25A38 TBC1D9B OGFOD2 CYFIP1 ASRGL1 LRP3 OXA1L PITRM1 ELAC2 RPN1 CSRP2 EMC6 HNRNPH1 KPNB1 PDCD4 TRIM33 RERG RBM4 MRPS25 NDUFC1 NAPA TFAM RERE KLK3 UPRT ZNF284 CHMP3 BMS1 SNX17 MRTO4 ATP5F1C UBR4 SNRPD2 HRAS EMP2 EPN1 ZNF260 STAM2 UBE2F SNX13 PPP6R1 SOX12 SCYL2 SCFD2 PAG1 FPGS NBAS EWSR1 PTPN13 IMMT CENPO TAGLN2 QRICH2 PRMT5 HJURP MYO1B HSDL1 SEH1L STARD7 MEST PRPF4 TAX1BP1 ENDOV MRPL37 BZW1 CT45A10 AMOTL1 LSM14A ENO1 PRC1 EXOC1 HNRNPA2B1 TMED4 DHDH GGT1 CCT7 IFT122 CCNG1 LY6E EIF3L CALM1 NIPSNAP1 DMWD MRPS30 PSMA6 NOL11 MIMS1 DLAT CEP89 C11orf98 CNN3 COX14 ATP5F1B SNX6 ATP5MGL MAEA INTS11 EXOSC2 CDC42EP4 CINP SPC24 ATP5MC3 RPS29 DEGS1 SCAI BAD DDB1 RPL23A IDH2 SMARCC1 NDUFA6 CNOT1 ATP5MC1 CEP68 SOCS2 ATF7IP C19orf53 MCM2 ISOC2 AQP3 PRXL2B DDX1 HNRNPUL1 PCLAF DPH5 WASHC2A CTH CHIC2 CAMTA1 CCNB1 NPLOC4 CYB5B TPI1 NDUFS5 RNF34 NDUFV3 ZNF587 AURKA ARV1 KLHL36 CROT CCNF ERGIC2 GRSF1 UBE2V1 CIAO1 LSM4 DEDD ATMIN MRPL36 UBE2I U2AF1 AUP1 SHMT2 ACADSB INTS13 PSMD1 PGAP6 TMEM126B DGUOK EBP METTL1 ADIPOR1 ZACN USP15 SEC22B ZW10 RPA3 H3-3B MRPS2 MRPS26 DPYD USP37 ATP6V0E2 COX5A AP2M1 PRDX2 ZNF544 PRAC2 OSTC PARM1 RPS4Y1 FLAD1 SRSF10 PRNP PRKAR2A SAP30BP ZBTB35 PTRH1 NFYB ACOX1 PSAT1 TCTN3 L2HGDH H2BC17 ZNF264 NUP93 AP3M2 NARS1 TRIAP1 SYNE4 MPG NELFB EHF CCDC138 IFTAP MORN2 ETFB PPM1G ACP1 CNOT9 MTURN PCDHB5 JPT2 NECAP2 USF2 LRRN1 DYNLT1 PGM1 TMX2 CRISP3 PTGES2 GNB1 DYNLL2 PAFAH1B3 C19orf73 THEM6 BNIP3L LRIG1 NCAM2 STAT1 NDRG1 STK17B DAB1 C1orf56 ZNF277 PARK7 RNF114 EIF3K PCBP1 MOK TRUB2 SDC1 MRM2 HIP1R SNRNP25 GTF3C2 CCND1 PAFAH1B2 CAMSAP1 COPS9 MBOAT2 GRB2 LNPK GALNT3 MMAB DHCR7 TARDBP UBFD1 OIP5 NDUFS6 PRKACB RPL18A TSKU TYMS UBA3 COX17 CDK1 PSMG3 ATG3 LZIC NUDT16L1 ASPHD1 DUSP12 HNRNPF VCP EFNA1 DUT PPA1 EIF3D ANXA2 HIKESHI CDCA7L WDR77 RCC1 NME1 GINS2 PMM2 SCUBE2 KDM5B RAB3D AHSA1 ABCB7 BOLA2B UBXN11 FMC1 PSMD6 COG1 CAPZA2 WDR5 EIF2AK1 RLIG1 UBE2L5 BANK1 EEF1E1 SLC30A9 M6PR TEN1 RDH10 NINJ1 NUCLEOLIN TMEM263 ASF1A TP53BP1 PLEKHJ1 CDC42EP3 GID8 DLG5 ATP5PO HNRNPAB KDELR1 RAMACL HIF1AN PSMD4 PPP4C RAB17 RPP30 PIGS VAMP3 STAP2 CPTP ATP6V1G1 ARHGAP17 PFN1 WSB2 LRRC47 CSNK2A3 PSMA5 MTERF2 RAB1A PHC3 ECPAS DGKD AIF1L WDR3 NCAPG XRCC5 CENPS HNRNPK SCD KIF20B THSD7A EPB41L2 NBR1 ZNF552 CHMP1A STX17 ARF6 NUP160 ATG16L1 PPAT CCDC77 LIMA1 SCAF1 MRPL53 TSPAN6 CYTH2 MORN1 XRCC6 EEIG1 HSD17B10 SLC25A39 MYNN FUS RAN VCF1 SYNGR2 ORM1 RPL37 NBL1 MTFP1 PANK4 ZNF324B AMPD2 TMA7 TM2D2 PDCL3 TSR2 NDE1 TRAP1 NARF UBE2C RTL8C F3 MYO5C NDUFB10 TRAF7 NMRAL1 AHCY PPM1H BAX KIF20A EIF3C EED NDUFV1 CDYL2 SLC19A1 GRWD1 ATP2B1 DDX54 NAA50 HACL1 TMEM9B SLC25A11 APPBP2 JPT1 BMP6 SHOC2 EMC1 ZDHHC12 MTHFD2L TUBB4B PATJ KPNA2 CREB1 PAICS SEPHS1 MRPS24 DPP9 MRPL20 SEC24C MTFR1 NEK2 SSBP3 NDUFA3 TMEM216 MED19 PSMB7 SNRPB VSIG10 GGCT RUVBL1 ATXN2 PRSS23 TIPE1 POLR2F CIRBP CENPM PHF19 UBC ASB6 RAB33B POLE GPN2 USP7 TMEM120A SRPK2 MRPS12 AKNA FAM117B CUL2 PHF13 SLC44A2 MSRB1 SPOCK1 HNRNPL CLTC LDLRAP1 ACO2 SNAP29 MYC MYBL2 SRSF7 CCT4 NCK1 MLPH POLDIP2 TJP3 SEC11A PDCD6 CTNNAL1 VBP1 TRPM4 EEF1B2 HNRNPR BCL2L12 ZNF584 AUNIP STRIP1 MBOAT7 EAPP CMC2 TEX2 OAZ2 THUMPD3 TLE5 COX5B SPOUT1 RPL38 TMEM167B NUP85 TIMM23B CTNND1 MOB1A URM1 PRDM2 CENPX CDCA5 LGALS8 TSN DDI2 SRSF9 STK25 PSMD14 ZNF772 FLII CLPP TRAPPC2L AP1B1 DYNLL1 NUSAP1 TRIM65 PPIF CLPX SMYD5 PNRC2 RPRD1A KITLG LIN7B RPL28 ASF1B ZNF814 SLC25A4 ODC1 SGO2 PER3 PSMB4 ERCC2 COX8A SLC4A4 H2BC14 BLNK RFC3 CLCC1 EDARADD PRADC1 C22orf39 IMPDH2 RPL29 MRPS33 NUDT16 INIP COX6B1 ABHD4 FAM120AOS PCNX2 ITFG2 MT1E SPTBN2 SKA2 CDCA2 UBAC1 ITGB1BP1 DNAJC30 VPS26A RPS6KB1 H2AZ2 TPM1 DBF4 DGCR8 GOLGA2 PRAME ORM2 VDAC2 CSDE1 LIFR BIK SNRPA1 ALDH3B2 OAZ1 H4C8 FAH ZNF285 NME1-NME2 CASTOR1 CENPN BCL7C COQ9 NDUFB8 STRN3 H4C15 TIMM8B DUS1L RCHY1 TIMM44 MYL12A SLC25A19 CCDC57 RPL34 CNBD2 PUSL1 SLC25A5 CKS1B RPL12 ALDH18A1 WNK2 GATC NDUFAF8 ALDH1A3 DCAF6 LTA4H AFMID PGAM5 TOP2B GPN1 PIGM ZNF134 MAGOHB USP6NL RAD1 SGSH RNF7 CBLC FUBP3 LPCAT3 VPS33A PRMT6 CKAP2 PUS7 ACSF3 ABCA1 MSI1 URGCP PTMA KNSTRN ANLN NOP16 EXOSC7 RPL4 SMC4 DDX56 HNRNPM ATP5PD DAP SOX4 DNAJC9 ARMC6 SWI5 YWHAQ CYB5R5 NPM1 EGLN2 ARHGAP28 BZW2 PHLDB3 SMG9 EVPL PPP2R1B IFT56 CKAP5 SOX11 STRAP NTPCR SF3B2 SNX8 ZFAND6 ARPC2 TBCB MTHFD2 MC2R RREB1 DOLK DAD1 SPOPL CBY1 TMED2 PSME4 PLIN2 ANAPC5 SUPT4H1 MAPK6 RPL13A NOCT RRP7A VDAC1 WDR43 GSTT1 MCM5 UBE2T ARL6IP1 TWF1 ISYNA1 ZNF547 CPT2 CTBS ALDH3B1 AMER1 DARS2 ABITRAM PDCL AGTRAP ZNF280B PSMD7 CENPP ILKAP RTF1 TRIP12 ECE1 FRA10AC1 FNBP1L TRIM32 PHKB BUB1B RBMS1 COX15 EBNA1BP2 CDC42 G6PD SARAF EIF4G2 ING5 ITGB5 HELLS MAGED1 BSG RBM4B SMC2 ZNF773 BRD3 PARPBP FANCI PBK RAB27B PPP4R3B FAM110B RBBP9 TOMM22 EIF2A TPM4 BRIX1 IQGAP3 USP14 LRWD1 AKT1 RAB35 RPE KIAA1958 MLF2 TDRD1 C18orf21 GCN1 ANKRD29 FASTK PCTP CAPZA1 IFT22 RACGAP1 CCNA2 RANGAP1 ZNF446 ZNF761 CDK2AP1 MXD3 HAUS7 SIKE1 COPB2 LMNB2 BLCAP DBR1 SAR1A EIF3A ST3GAL1 BCKDK SBDS EIF3E PRMT1 RNPS1 PSRC1 ARHGEF26 LDHA CYP20A1 RPL36AL ARL16 CALM2 TTLL12 ERRFI1 TUBA1C NDUFA10 H2BC21 GPX1 PDS5B DCUN1D5 HK1 ATP5MG RPS3 POLR1B PARP2 PRR11 PLOD1 EIF4E2 GHITM VRK3 HPRT1 GJB1 POLR2E RAC3 RRN3 CTNNA2 SLIRP MTCH2 PGAM1 API5 STRADB GNB2 PDXDC1 APEX1 TMEM254 PDAP1 CPSF6 GEMIN7 DDIAS RBM18 ZNF146 TMEM245 BSCL2 RPS7 RPL7A BOLA3 OXLD1 LRRC26 ZC3H12B DNAJC11 KIF23 PRKDC ACTR2 PITHD1 ZNF615 NOP58 AURKAIP1 HSDL2 RGS3 TENT5C NDUFS8 ZNF226 ZNF419 MRPS23 TLE3 ATP6V1A EIF2S1 DBNL PCYOX1 CNPPD1 FANCC ESRP2 CENPU UMPS SNRPD1 POP5 C11orf71 UBE2E3 SNRPF NADK2 DCXR UQCC5 FBXW5 CLNS1A SCPEP1 DDX49 ABCA2 LRRC58 ACTR3 RSF1 SERF1A NECTIN2 PDSS2 ACTB NUDC CYCS NPR3 FBXW2 GOLIM4 EEF1AKMT4 CEP20 VPS4B POLR1F ALDOA PPP1CB TMOD3 CTTN HMBS CENPS-CORT PDCD5 SNRNP200 CLK4 SPINT2 NAA38 BCLAF1 MON1A DNAAF10 MIER1 COTL1 KMT5A ZSCAN22 FBL RAP1GAP ZNF766 RHNO1 MAPKAP1 TOMM7 MFF CELF1 MYO6 ATP5F1E ABCE1 GASK1B USP39 RAB11A DDX23 YIPF1 NRAS CCDC47 ANAPC11 OLA1 RPS4X PNO1 TUBB HLTF RRP12 TRA2A DAG1 CIT ZFP36L1 SETSIP MALSU1 MAD2L1 USP10 RCC2 TPRN NDUFB1 RNF10 DLD CD320 TRAF4 FOCAD MPZL1 MTX2 UGP2 SPIN4 PPP5C SMC6 IARS1 PTPMT1 RPS21 NANS PCDHB12 LSM7 NDUFS2 ZFAND2B MRPL30 ATF5 DOLPP1 QTRT2 IDH1 ACTN2 OTUB1 SSB TES POLR2G ADISSP ALDH7A1 LIN7C RNF149 CIB1 AK4 APOD SLC25A6 SLC12A2 DHRS13 PDHX SCAP PMPCA EPRS1 RASSF3 POLR1G TACC3 MKI67 GOLPH3 IFT46 CDC20 MCRIP2 CDV3 TSLIG3A MRPL19 COQ4 BUB1B-PAK6 TMTC3 DHDDS POLR3B TRMT6 ANKH RPS6KB2 BNIP3 CCDC90B TOB1 GYS1 ZNF217 PASK CBS SURF4 RPS9 TIMM13 PPP1R7 SLC45A3 GTF2E1 MICOS10 SRRM1 HNRNPC RIN2 PRKAR1B DHFR MRPL15 PSME2 ZNF180 SPG21 HSBP1 MAP2K6 TRIM28 PSPH CHTOP GAMT ST3GAL4 ARFGAP2 PSMA7 ACAT2 RPL35 NRIP3 MVD SNX27 CAMK2N1 ARF4 ILF2 MT2A MPC2 NUP188 TOMM5 PFKL LSM8 NUDT8 CT45A2 TEX261 YKT6 PCNA DHRS3 SPR SLC35E2B CCDC137 NOC2L SGMS1 COMMD9 SEM1 DDX21 CSE1L SMDT1 IDE OST4 USP9Y VMP1 POLR2D KIF9 ATP1B1 C2orf68 SNRNP40 AFTPH UBA6 OGFOD3 MEMO1 MLLT1 ZFYVE21 PMF1 AFF3 SAE1 CHAC2 RSL1D1 STOML2 NME2 CFL1 RPL37A FASN U2SURP RANBP2 CSTF3 GLRX3 PIGK SYF2 JAG1 ELOA LAS1L NUBP2 ANAPC1 TMEM184C ZNF551 ARHGDIB RDX PCDHB8 STEAP4 CSKMT RPL6 METTL26 DDX47 PTOV1 HPCAL1 DIABLO C14orf119 OPRK1 FAAP100 ANO10 EIF4A3 TPM3 CBX3 KIAA1671 SOD2 EXOC7 TBL1XR1 MKKS NASP SCP2 CLBA1 GCSH XRRA1 NONO RPL36 CKB MDK NBEAL1 PTTG1 BBLN CHRAC1 EEF2 PDGFA BAIAP2 RPS27L SUDS3 FBXO21 H2AC11 STRN4 SLC31A1 GNAS NOP53 VAMP7 RAB14 TBX3 OGDH TIMELESS PRKRA DYNLT2B RPS2 TOR2A PCCB LEO1 SERTAD3 C1orf21 SPAG5 FTL SPOCK3 HIBADH SKP2 RPS15A RINT1 DNAAF5 NUDT19 SMN2 BCCIP TRIM36 PSMF1 GYG1 CDC42BPA SET VTI1B CYP39A1 KDELR2 POLB PSMD8 PDHB HDAC2 AGO1 B4GALT4 SEC23IP NUP62 ARPC5L AURKB MAP4 BCKDHA RAMAC BAG1 RPL35A MRPL41 PRKD2 MDH2 RANBP1 PA2G4 TIGD1 NQO2 AKR7A2 RNF181 COX11 SUCLG1 SUMO2 DBNDD1 INTS8 SNX30 NUDCD2 MCM7 PTCD3 DENR PRKCI MRPS5 LAMTOR1 NIFK GUCY1A1 INTS1 TKT PLIN3 SIVA1 ANXA7 SC5D UBIAD1 CIPC ACP3 EIF3J C1QBP RPS27 DCTPP1 PACSIN3 NDC1 SFXN1 FSTL1 PPP2R5C TAOK3 USP40 POLA2 TCF25 PDZD11 INTS5 SLC27A2 MGST1 CARD8 AMACR PAF1 ZMIZ1 GTF3C1 SEC61A1 GLYR1 NPEPPS STMN1 HADHA DGCR6L EDF1 CT45A6 GNG5 SSU72 BRAP AHCYL1 ZNF776 NGLY1 DNAJA3 CCT6A LIMD2 IMPACT RPL11 RNASEH1 RBM7 INTS14 ZNF229 LSG1 RIPK2 QPCTL POLR1A PSMC4 COX6A1 EMC7 ARHGAP35 UBE2J2 TOP1 EMG1 MAP1B TMT1A GPD1L GSE1 ERG KCTD1 ZNF805 COPE UNC119B CT45A3 ICMT CD276 BCAM EIF2S2 DSTN CCDC86 KCTD5 C1orf174 WASF2 MRPS16 EXOC6 CNOT3 EIF4EBP2 MRPL51 UQCRQ IARS2 MRPS9 ADI1 NCBP2 RETSAT WDR20 FAM76A ALDH6A1 TAF13 RRP1 TOX4 NUP205 CAPNS1 ZC4H2 ADAM2 DTYMK VCL ADD3 NUP133 ZNF235 ANKRD13C DHODH SLC25A44 ZPR1 BOK LRPPRC IFRD2 CENPF NUMA1 ANAPC16 LLPH MKNK2 RAB7A MSTO1 ARCN1 APRT RNF26 BID REXO2 TCTA FOXRED2 PPIB B4GALT3 ARID5B SHCBP1 RORB RPEL1 RPL22 ACAT1 SMARCD2 GNPAT SHMT1 ADK DLX1 RNF157 ASCC3 NOMO2 EIF4A1 NIBAN2 SRD5A3 RPL27 CALU DEPDC1 ATP5MJ UQCR10 MLEC SH3BGRL3 NDUFB7 SRM MRPL38 PARD3 NUCB1 MYCBP BFAR APEH PLCB1 UBE2V2 VGLL4 MOCOS ARF3 CPNE1 DDT EID1 RPL31 SCYL1 MED29 PDPK1 TMPO PTBP3 WBP2 MEIS1 CEP70 NAPG SERBP1 PITPNB TFPT PPP3CA SERPINI1 KIF4B UBE2N H2AX UBE2R2 THAP4 SUPT16H GFPT1 STXBP5L RRP9 PSMC2 DHCR24 COXFA4 COQ10B CAMKK2 CCDC106 MIX23 SNAP23 AR COPS7A GOT1 ACSL3 SEC61B SERF1B RPS6 SRP68 ZNF304 KDM2A MYDGF GALNT2 TRAPPC2B BIRC5 UBE2M TXNRD1 UNC45A PDLIM5 TBC1D4 UQCRFS1 TTF2 UBE4B UQCRC1 CT45A1 SLC25A25 FBXO28 NF2 AUTS2 BCAS2 CSNK2A1 HSPA14 TRNT1 ZNF75A SMARCB1 SPAG16 H2AC13 SIN3B GALNT1 AP3D1 DNPEP LCP1 FKBP3 ANKRD17 KNOP1 DHTKD1 TIMM50 LSAMP FEN1 SLC2A8 SNAPIN EEF1A2 GMPS AKIRIN1 INO80C GTF3C6 PSMC3 SLC25A3 CD163L1 COA1 EIF2AK2 DRG1 PIH1D1 CGNL1 GMPPA HES1 NCOA2 MAK16 RER1 IRF2BP1 NSDHL RAB40B PAIP2B TMEM14B SH3PXD2B H2BC12 RBM8A CDT1 LRRFIP1 HERC3 TMEFF2 NDC80 TRIP13 H2BC9 NSFL1C NTMT1 GATD3 LSM5 ORC5 ZNF701 NUDCD3 NIPSNAP2 SS18 H2AJ MRPS34 HINT1 HDHD5 ARHGEF9 LRRC45 RPL13 TMEM184A MPV17L CKAP2L HSP90AA1 SAFB GIGYF2 PCYT2 PLA2G7 GGCX PMS2 SFN H2AZ1 RPS11 ANKRD39 SLC48A1 MME SLC25A10 CPSF4 XRN2 SUMO3 ZNF22 JAK1 PAK6 GPS1 ZNF524 CANX UAP1 HTATSF1 RIPK4 AK1 COPS8 NUDT14 H2BC13 METTL9 DCK PPP1R35 SRD5A1 FOXM1 MRPS17 ZNF587B PKP1 ERCC1 MTMR2 DYNC2I2 NAA60 SLC39A6 PLPP1 SPC25 BCAT2 CCDC88C RITA1 CDC25A GAPDH ACER3 REEP6 C9orf78 SF3B3 EEF2KMT PPP6R3 RLIM ITGB1 GALNT11 OPA3 PLEKHM2 XTBD1 ZC3H15 SRP72 RBBP8 GATAD2A MRPL17 TPRG1L TRAPPC4 KLHL7 IDH3G TMEM138 UQCRB EIF4B CETN2 CTSH BUD31 PGAM4 MT1G NEDD8 SDHB LSM1 NCAPD2 ZNF462 H2BC11 CCZ1B MRPL42 TMEM38A ENSA FAM86B1 P2RX4 TIMM23 IMP4 DKC1 ADSS2 TMEM106C CNBP LAD1 TSEN54 CYP51A1 TSPYL4 CASP8 MOV10 RUVBL2 CHPT1 KDM1A GOLGA3 ATG7 TBCD NOTCH1 DRAP1 AEN TOM1L1 RPL7 SKP1 AAMP PCP4L1 TXN2 KRT19 AMD1 TUBA1B CHCHD6 SELENON FOXP1 AKT1S1 ATAD3B EIF5 FARSB PRELID1 PSMA1 BNIP2 SUB1 ATAD3A KLK4 TK1 RBM23 SLC10A7 FOLH1 CDC26 SSR1 PRDX1 BTF3L4 PRRG2 CCNB2 SASS6 TMEM97 VASP TMEM18 ZBTB45 ORAI2 PPP6C ALDH4A1 DDOST PIMREG RABL3 RANBP3L MT1X CRYM POLE3 RHOA HOXD1 HMGN2 TOP2A ZNF586 ODF2 NAE1 PSMB1

Column: elife-98469-supp1.xlsx-mCRPC_cluster_up_genes-Unnamed_9
Genes (513): STARD3NL TUBB3 AJM1 HDAC1 NEFH SELENBP1 ANXA5 TWF2 DCXR OR51E1 RXRA PCNP DDT HADHB EGFL7 CDKN2B UQCRH PKM ARG2 GSTT2 AK3 PUF60 NAPRT POTEF LPP POLR2L NKX3-1 BOK MAML3 IMPDH2 SRRM1 DNAJB6 GFPT1 TESK2 REXO2 ARHGEF26 RAB18 CLINT1 CSTB RECQL4 KIF5B SMS PMEPA1 SUMO3 ZBTB10 EXOSC4 PTK6 ZNF875 MLF2 NDRG3 TADA3 NRP1 SERP1 GREB1 PDE4B DNAL4 EIF4A2 PDLIM5 PDSS2 APCDD1 QDPR LASP1 NDRG1 NDUFB3 CAB39L ARFGEF3 TMA7 ACLY NRDC DCAF6 SPON2 S100A11 EBNA1BP2 ARFGAP3 TTC3 SON CEBPG TOB1 FBXL5 LZIC SERPINI1 PFN2 NUP50 ANXA1 CHMP2B AHNAK IDH1 PPP1R16A YLPM1 NAXD MCRS1 APOL4 ARF3 AZIN1 LPIN3 AK5 CUX2 ST3GAL3 WSB2 RAB1B SEC31A MAGEA1 TMEM134 TMEM42 NOP10 UROD ASS1 HES1 SRSF6 FASN COPZ1 SLC45A3 MLX PPP3CA ACAA1 SGSM3 HSPA9 NFAM1 NIPAL3 RPS4Y1 MAPK10 TTC38 DDX17 POTEJ H2BC21 SH3BGRL3 ARF5 GNAI1 CLMN PRMT2 MYL6 ANTXR1 CIB1 PTPRF NIPSNAP3B TCTA GRINA PPP1R1B PFKFB2 SMARCE1 INSIG1 NEK6 GLO1 RWDD2A LMO7 VPS13B RHOA TRAPPC3 TFG OPHN1 RRAS ZNF226 PPCS EIF3I ISYNA1 MAP4 ELP2 CPNE4 FDPS ACACA XBP1 RHPN2 HBS1L ARPIN-AP3S2 CCDC24 PGM3 LCP1 HSPA8 DSC2 DIP2B PYCR3 GORASP2 ZNF207 GSTT2B FKBP4 MOB3A SLC25A17 NFIC YWHAB BROX FAM110B TIMM10B CAP1 NME4 PRDX1 EHBP1 MESP1 TWF1 AMD1 CAPRIN1 MT1X SFN CALM2 DPH2 SRA1 SRMS SCOC YWHAG TMEM125 PEX10 SSR3 SHROOM1 NR4A2 NUDC FAM107B NPR3 SHROOM3 TRIB1 LAS1L GNG10 SNX3 NAGK PATJ GOLGA4 TXLNA EIF3L SH3RF1 MARCKSL1 NKAIN1 RFC2 RPL8 SERHL2 AGR3 BET1L UTRN SCMH1 SYTL1 NEFL CENPN TJP1 AGR2 SELENOW ALDH2 ACP3 COX7A2 UBB AKR1A1 CYSTM1 CCDC15 ATXN1 ZNG1F TAF13 CSDE1 ARID5B COPA DNAJA1 ABRACL PLPP5 ENPP5 HMGN2 CFAP57 CTNNB1 RNF14 CDC42 LRRC7 PDIA2 EFNB1 PYM1 EEF1D TMSB10 WDR6 YWHAQ VIM PRKAG2 COPE ACSM1 ATXN10 JUP TAX1BP1 SHMT2 TRPT1 EPPK1 DDAH2 ELOVL1 SLC39A6 HGD BMPR1B CCND1 PTGR1 COXFA4L2 KPNA6 PHPT1 FOXO3 ITPR1 CRISPLD2 SELENOM PDLIM3 ATP5MC2 ZNF595 FLOT2 RAB11A MIPEP CRAT KLK2 GCSH HSF1 YWHAZ TCIM NSUN3 MYO1C LSS BECN1 AMOTL1 BRK1 COPB2 DRC3 PIP4K2C GPC1 HAGHL MLPH GSTT1 XRRA1 PIK3CB SELENOT CALD1 ARFIP2 AIDA RNF141 TBC1D24 NIBAN1 FAM114A1 ZNF761 TNFAIP1 PEX11A RBP1 METRN PEA15 NIPSNAP3A DBN1 SPTBN1 TNFRSF19 TBL1XR1 ST13 PLEKHB2 UBE2F TBC1D14 CAPN5 TMEM141 ZHX3 CRIP1 RAB3GAP1 TUBB2A PACSIN2 GTSF1 PFKL CTTN MICOS10 CPNE3 RNF4 COMMD1 DNAJC8 CRIP2 ZNF727 RHOC FLNB ATP11A GPBP1L1 CAVIN1 TUBB4B AK4 RPS8 NWD1 RAF1 RAB3D BAD NGRN PTMS FADS2 HOXC4 KCTD15 SAT1 NFKBIZ B3GNT6 RAB6A GLIPR2 AR CRACR2B GULP1 YME1L1 CD99 MT1F SESN3 CDKL5 TTC12 EAF1 C1orf122 VAMP2 TPD52 RPL39L POTEE GPT TSPAN8 RPL7A SESN1 IDI1 IFT57 WASF2 SOCS2 HADHA AP3S2 DHRS13 DDX6 ANTXR2 GMNN EIF4B MAZ RIC8A CDK19 ELOVL5 NR1H2 ACSL1 DALRD3 NBL1 KDELR3 PCMT1 TCEA3 SPOCK1 PTPA NSG1 EIF5 LANCL1 NHSL3 CDK2AP2 SKP1 ZBTB7B IVD CHRM1 HES2 AUH TRABD ERBB2 ERICH2 SND1 CYB5R3 SORBS2 GMPR SMIM14 PLA2G2A GTF3C1 GAMT ZFX SUPT5H RBM47 MYL12A NFIX B3GALT5 YIPF6 GNL3 GM2A ALDOC IMPDH1 SIPA1 OSR2 TLK1 HDLBP DBT CKB RAB5B TOM1L2 ANXA3 KLHL27 PTOV1 JAG1 MT2A WAC GPX4 TSPO SYNE4 GRTP1 BTG2 BZW1 DAZ1 ANXA2 SMIM31 EIF4G2 GPATCH8 AAK1 SEC22C RAB6B CRISPLD1 SH3BP4 ERI3 POTEI MAT2A FOLH1 C1orf116 OSBPL5 PREPL ATP6V0E2 TUBB6 AP1B1 ADAM9 ASAP3 RCAN3 PLEC ZFTRAF1 NUMA1 ABCC4 TMSB4X RNH1 PLPBP SLC3A1 BSDC1 KLHL9 RBBP4 ZNF845 ZNF680 THNSL2 UBE2E3 MPC2 PRKAA1 RPL37 ECHS1

Column: elife-98469-supp1.xlsx-mCRPC_cluster_up_genes-Unnamed_15
Genes (834): SLC2A1 GRPEL1 IP6K2 ERO1A RPL18A SLC25A35 LPIN3 RPL12 GADD45G FBP1 SRSF1 WDR44 NDUFAF2 ZFX STX16 SPRY4 VEGFA MATR3 MDH2 NUTF2 SLIRP UAP1 ATP5ME PRUNE2 WNK3 STOML2 RPS18 CLGN MIPEP SLC44A5 STK39 PABPN1 GAPDH DFFA SRPK1 KTN1 CPNE1 CCT4 NIPSNAP3A GOT2 POLR1D SNU13 WDR3 RPS15A PSMD14 PHB2 LSM6 RAB3A PTN SUPT20H SNAPC1 HSPA9 TKT SEH1L GTPBP4 SORBS1 TUSC2 HDHD5 KRT8 CCNK DNAJC12 TP53RK H4C9 WDR89 LIMS4 RPL36A PNO1 TBCA TSN HSP90AA1 MYG1 SLC44A4 SPRYD7 HMGA1 CIAO1 ENO1 RPL10A STXBP1 CSTF1 CNTLN PITPNA POM121C RPS25 KARS1 REEP3 PDHA1 KLK14 SON NBPF14 LETM1 FLOT1 MTFP1 MRPS33 ELL2 DNAJC19 ANKZF1 CMC2 TPI1 TXNL1 RPL37A COX20 PHKB CYBRD1 MRPL54 KBTBD6 MED28 B9D1 RORC ATP5MC2 RANBP2 BNIP3 PSMA3 PRMT5 ZNF613 ABHD2 ATAD1 PSKH1 CETN3 SLC35B1 IMMP1L ST13 GLYATL1 MALT1 DENR ARHGAP6 SNRNP200 VAMP3 OXA1L H2AC11 HNRNPU RPL7A TRIM68 DELE1 DNAJC5 TOMM34 SCAF11 CDK5 RANGAP1 H1-4 ARMCX2 NPIPB4 HYPK RIPOR2 PFKFB4 ANP32B SNRPG CENPN PDE8B CDK20 FBXO44 ARL2BP PPA1 BLMH YTHDF1 PPID MRPL20 CHD9 SREK1IP1 KDM3A TMEM33 MED4 VKORC1 CYFIP2 FECH HSPD1 ZNG1A CKMT1B DDT NIFK RPLP2 EIF1AX POLR1A RPS14 RPL23A NPIPA1 PARK7 DCUN1D5 RPS10-NUDT3 TIMM9 RAB10 NAP1L1 RPS23 ZNG1B SURF6 EIF2S3B ZNF121 KANSL1 GFUS CALM1 ABCF2 NDUFB2 HDDC2 MICOS13 RPL9 NSA2 PER2 SIX1 RBFA UCHL3 CCT2 PGAM1 LRPPRC CBY1 NUP93 VAPB ADGRF1 NBPF11 ARPC3 GFM2 EEF1B2 IDH3G HM13 RPL39 RPL27 TNPO2 EIF2S3 PAFAH1B2 UBE2N EEF1A2 DDIT4 HNRNPH1 BCAS4 CCDC59 ATP5F1C MAP3K5 IMMT PDLIM5 PKM PDE4D RPS10 ILF3 C11orf58 NELFCD BCL6 TMEM140 GULP1 RSL1D1 WAPL PTBP1 SNRPF PRKD1 UCKL1 UQCR10 LSM7 ACADM PFDN5 PQBP1 PRRC2B ZNG1F FTO PLEKHJ1 RPL35 MZT1 PPP2R5C RPS12 RPL38 PIBF1 EXOC5 PARVB COPS8 ITGAE AAK1 FTSJ1 CSE1L H2AC6 NAE1 SKP1 RPS11 PSMB1 ATP5MC3 SF1 NAA10 ZC3H14 RPS13 SF3A1 DESI1 PRPF6 TMTC3 VTI1B LAGE3 BEX4 H2BC12 EGLN3 PAIP2B TMEM45B OST4 BBS10 POLR2L UBL4A CITED2 KLK11 UQCRHL HLA-B RPL21 ZNF207 MRPL4 PPIE CDK5RAP3 RNF114 SMARCC2 LY6E TENM1 PADI2 ZNF37A ZNF512B EIF3F MKNK2 PSMA7 NSF STMP1 CEP290 RASSF3 METTL8 MRPS31 WNK1 DNAJC11 APOL4 RPL24 PRAC1 BANK1 RAE1 LPP ACSL3 SEC11A ZNG1E AKR1A1 DUSP4 ME1 INSIG2 DYNC1H1 MRPL21 MYL6B NFIB SUCLG1 MDH1 UQCRC2 PES1 ADNP BRD2 UTP4 DDX39B TAF9 ZNF426 RCC1L RPS21 NUCLEOLIN GTF2H2C ADK UBL5 PSMC1 ZNF614 UBE2V1 SMDT1 SRM NUDT4 LDOC1 EIF3D UQCC2 ZNF331 ATP5F1A TUBA4A DCTN2 EEA1 ACAT1 SNW1 NFAT5 NME2 MRPS21 EIF2AK4 TENT2 DYNC1I2 ZNF593 IRS1 KCNC2 XPO1 COQ9 JPT1 CFAP91 RPL26 SRSF5 BAD MINDY1 TXN VAMP8 PTPN1 IARS1 AP1M2 MAPT RPS27 USP9X ATP5F1E VPS53 ALKBH5 ANAPC16 NDUFB7 FKBP1A SLCO2A1 GTF2H2 MNAT1 SERPINB11 PSMB7 EEF2 USP22 NME1 AP2B1 GMFB LIMS1 DLX2 VDAC2 PUF60 RANGRF CRISP3 RPL14 EIF2A TRIM14 SPOP TBC1D15 XPA NDEL1 QDPR SEC61B SLPI GSTT1 HPGD CCT8 PRDX5 SRI RPS7 SDHB EEF1D AAMP ANXA7 ZBTB16 SEC24C LARS1 CNOT1 CHD1L METTL16 ESD NUDT2 ARFGAP1 DDX24 TPR RNF126 CDC27 THRAP3 SET RBM3 RPS15 LRMDA PSMD7 EIF4B PLAAT3 PDS5B COX7B MPHOSPH6 COA8 FARSB CBX6 FLII MYC MAZ AURKAIP1 PRPF8 FKBP5 ASPH TXNIP CYP4F8 H4C14 TPD52L2 DCAF12 SRRM2 RER1 NBPF15 HIGD1A RBM39 ATP6V1E1 INPP5J ZNF350 STAU1 EIF3I CNOT2 ABT1 SYNJ2BP SMU1 TRMT112 RAD54L2 FNIP2 PSMB10 FAM216A CCDC57 GATA2 H2BC11 ZC3H13 CAMK2D SRR RPL17 CYP1B1 SMC3 SLC35D4 DDX18 ALKBH2 AMACR ETV5 ANKRD13B INTS13 DIS3 TSFM ADRM1 SNRPD1 TPT1 TRMT5 UNC13B NACA ROMO1 ERGIC3 CTTN CIRBP RMI1 ATP6V0D1 HENMT1 ST6GALNAC4 NEDD4L SUGT1 SIGMAR1 POMP FOXK1 EIF2B3 RPS28 SPAG4 AK4 ATP5MK TRMU DNAJA1 RNF141 MRPS18A NONO ENO2 MYL5 LETMD1 BORCS5 VCP PDK1 ADPRS YBX1 SSBP1 DDOST MFF AK2 ATOX1 EIF2B1 SNRPA1 AP2M1 KIAA1143 PA2G4 RPL27A PPIF DNAJA3 CCT3 ITPR2 TOMM20 COX17 RPL6 UQCR11 SERBP1 FN1 URM1 MPC2 RRAGA RPL31 PRDX1 H4C8 COX7A2 RPL11 CAMK2N1 SMN2 PNPLA4 UFM1 RPL19 CD99 PDK4 GTPBP10 PLLP ANP32E RPL37 PIAS2 SFXN3 AP5M1 ATP5MF PFKP HUWE1 FYB2 FAAP20 MRPS27 HPRT1 RIPOR1 EIF6 TMA7 EHF DPM1 MAPK13 FABP5 HECTD4 SLC45A2 NOB1 HNRNPD NFS1 MINDY3 MPV17 HARS1 POMZP3 DDX27 TIMM17B EFTUD2 NDUFA2 NDUFB6 PYGL TFAM RPS4Y1 CRKL SUCLA2 ATXN7L3B PSCA EXOSC6 SLC25A6 CHURC1 RAN HK2 ALDOA CIAO2B STEAP2 GNG10 CKMT1A FASTK FAM217B ZDHHC4 RPL34 LDHA GCSH DCAF12L2 NFIA NDUFB1 ALDOC UQCRB LSM12 STX8 RNASEH2B QTRT1 KRR1 KICS2 VDAC1 RPAP3 PCBP2 TUT1 FAHD2B ABHD14B GOSR2 C1QBP BCAS2 POLR2E LCOR RPS6 RPS29 IFT74 KIF1A EIF3M CREB3L1 PHF8 THEM4 MAD2L2 POFUT4 HSPE1 CS HMGN1 NOL6 IPO5 CA9 C1orf56 OGFOD1 ATP5PB SRRT C6orf62 SLC25A39 OSBPL8 ORC3 CYP4F22 ZNF286A DDX19A UTP23 PLOD2 GNAS SMIM3 INTS11 ADSL COASY SLC38A1 RPS8 ATP5MC1 AGTPBP1 PSMD13 OLA1 CBX3 RPL36 HSD17B10 NPEPPS TRAPPC4 ARFGEF2 LANCL1 KCNK1 MRPS15 PFDN4 ETFDH PHB1 GHITM KGD4 ACOT8 PPP3CA RMND5A ATP5MJ STC2 PDK3 NOP58 MAPK1IP1L NDUFA12 PLOD1 APTX RPS17 TUT7 RPL29 TRMT11 CAPZA1 SEC61G FNDC3A LIG3 MRPS16 H1-2 PABPC4 PAIP2 HSBP1L1 SAR1A MIF RPL22 MAX PRELID3B N4BP2L2 NDUFV1 STRAP USP43 MLLT11 EIF5 POM121 PRRC2A POLR1H PGK1 TMC5 ATN1 PDRG1 NXPE3 ACTR10 NOC2L SMN1 ACSS2 RPL32 RPS24 PPP1R12A UQCRH SELENOP IRAK1 FKBP10 HIF1A PRKCH TXNRD1 TSPO ANKRD40 BTAF1 PSMB8 CLDN8 YWHAE ACOT7 CMTM8 NMT1 NDUFS5 ATP5MG COMMD6 VAMP2 SMS TMEM69 KPNB1 ZC3HAV1 FAM171B MED15 BOLA3 PMEPA1 DCTN3 CSNK2A2 DR1 MTG2 CMTM4 BET1L DNAJC25-GNG10 CEP15 VPS29 ARFRP1 EIF3J FASN NPEPL1 UQCRQ TFEB BTF3 GART ATP5F1B TNPO1 HNRNPC MED8 CAND1 SPRYD3 TRMT61A AHCY CNPY2 KRT19 PPP2R2A MAOA COPS9 PLA2G4C SLC38A2 NDUFA11 SRSF6 MOAP1 THAP3 NCBP1 F3 UGDH GNPNAT1 RPL23

Column: elife-98469-supp1.xlsx-mCRPC_cluster_up_genes-Unnamed_18
Genes (19): ISG15 CD74 IFI6 PI15 IFI27 PLAAT4 PDLIM5 LGALS3BP UBE2L6 IFITM3 NQO1 ADIRF UQCRQ ARPC1B BST2 TRPS1 KRT19 UCP2 S100A10

Column: elife-98469-supp1.xlsx-mCRPC_cluster_up_genes-Unnamed_21
Genes (19): RPL17 ACAA2 MAOA ANKRD34B CRIP2 PLPP1 CIRBP PHLDA2 RPS28 NUDT11 TPM1 LBH CYP1B1 TMEFF2 EEF2 KLK1 APOD TMSB4X COXFA4L2
